Gene lists read by software from the paper's tables and supplementary files (Rummagene). Names were converted to human gene symbols, whatever the organism studied; row order is not kept.

Genes (1144): ABTB2, ABTB3, ACBD3, ACHE, ACOD1, ACOT9, ACTL8, ACTR10, ACVR2A, ADAM17, ADGRF3, ADNP2, ADORA2A, ADRA2B, ADSS2, AFDN, AFTPH, AIF1L, AJUBA, AK2, AKAP8L, AKT3, ALAS1, ALDH1A2, ALOX12, ALOXE3, ALX1, AMER1, ANKIB1, ANKLE1, ANKRA2, ANKRD10, ANKRD13A, ANKRD22, ANO5, ANP32E, ANXA1, APBA3, APOBEC3A, APOBEC3B, APOBEC3F, APOBEC3G, AR, ARC, ARF6, ARFGAP3, ARGLU1, ARHGAP21, ARHGAP5, ARHGEF26, ARID4B, ARL13B, ARL5B, ARL6IP6, ARMCX2, ART5, ASAH2, ASAH2B, ASB2, ASCC3, ASPHD2, ATAD1, ATF1, ATF3, ATF4, ATG3, ATP10A, ATP2C1, ATP6V1C2, ATXN3, AZIN1, BACH1, BARD1, BATF3, BAZ1A, BBC3, BBIP1, BCAS2, BCL10, BCL2A1, BCL2L14, BCL6B, BEST4, BFAR, BIK, BIRC2, BIRC3, BLZF1, BMAL2, BMPR1A, BMPR1B, BRD7, BRMS1L, BRSK1, BSDC1, BTG1, BTG3, BTN2A2, BTNL9, BUB3, C1GALT1, CAAP1, CABYR, CACHD1, CACNA1A, CACNA1B, CACNA1G, CACYBP, CAMK2D, CAMSAP2, CAMSAP3, CAMTA1, CAPZA2, CARD16, CARMIL1, CASP1, CASP4, CASP7, CASZ1, CATSPERB, CBLN3, CBX3, CCDC110, CCDC28B, CCDC59, CCDC81, CCK, CCL20, CCL7, CCL8, CCM2L, CCNG1, CCNL1, CCNT1, CCP110, CCR5, CCRL2, CCT8, CCZ1, CD163, CD274, CD2AP, CD300E, CD46, CD48, CD58, CD69, CD70, CD80, CD83, CD9, CDADC1, CDC20B, CDC42EP2, CDC42EP4, CDC5L, CDK14, CDK17, CDK7, CDKN1A, CDKN1B, CDKN1C, CDYL, CEBPG, CENPV, CENPW, CEP70, CFAP43, CFAP47, CFAP54, CFAP91, CGAS, CGGBP1, CHI3L1, CHL1, CHMP1B, CHMP2B, CHMP5, CHORDC1, CHRAC1, CHRNA4, CHST2, CHTOP, CIMAP1B, CIRSR, CKB, CKMT1B, CLCF1, CLEC4E, CLIC4, CLK1, CLNS1A, CMC2, CMYA5, CNBP, CNKSR2, CNOT10, CNST, COL13A1, COL7A1, COL9A2, COMMD2, COMMD6, COPS5, COQ10B, COX17, COX20, CRBN, CREB3, CRTAM, CSF1, CSRNP1, CSRP2, CTAGE1, CTAGE15, CTAGE4, CTAGE6, CTAGE8, CUL1, CWF19L2, CXCL10, CXCL11, CXCL13, CXCL9, CYCS, CYLD, CYP27B1, CYP4F11, CYP4X1, CYP51A1, CYTIP, DAPP1, DCANP1, DCHS2, DDB2, DDHD1, DDIT3, DDX17, DDX3Y, DDX5, DDX50, DDX60, DDX60L, DEDD2, DEFB1, DEK, DENND1B, DENND5A, DERL3, DGKE, DHRS13, DMRTA1, DNAH8, DNAJA1, DNAJA2, DNAJA4, DNAJB1, DNAJB2, DNAJB4, DNAJC1, DOK5, DPM1, DSE, DTX3L, DUSP1, DUSP10, DUSP5, DUSP8, DYNC1LI1, DYNC1LI2, DYNLT1, E2F5, ECT2, EEF1A1, EEF1E1, EIF1B, EIF4A2, ELAVL4, ELOVL7, ENAH, ENDOD1, ENO2, ENY2, EPHA6, EPM2AIP1, ERH, ESPN, ESRRG, ESYT2, ETV7, EWSR1, EXOC3L1, EXOC3L4, EZR, F2RL3, FADS1, FADS3, FAM107B, FAM120AOS, FAM135B, FAM162A, FAM171B, FAM177A1, FAM76B, FAM8A1, FANCE, FANCL, FAS, FBN3, FBXO34, FBXO39, FBXO45, FBXW7, FDFT1, FEM1C, FFAR2, FGF11, FGL2, FKBP4, FLOT1, FLT1, FMO2, FMR1, FOXI3, FPR3, FSIP1, FUBP1, FUT1, FUT4, FXR1, FYTTD1, FZD8, G0S2, G3BP2, GABARAPL1, GABARAPL2, GALNT3, GALNT4, GAPDHS, GARIN4, GBP1, GBP2, GBP3, GBP4, GBP5, GBP6, GBP7, GCH1, GEM, GEMIN2, GFM2, GGPS1, GK, GLIS2, GLS, GMEB1, GMPR, GNA13, GNL3, GOLGA6D, GORAB, GPAT4, GPBP1, GPBP1L1, GPM6A, GPR173, GPR31, GPR35, GPR37L1, GPR84, GPRIN2, GPT, GPT2, GRB14, GRIK3, GTF2B, GTF2I, GTPBP2, GTPBP4, GUCY1A1, H2AC18, H2AC19, H2AC20, H2AC25, H2BC18, H2BC21, H2BC26, H3-3B, H3-5, HAPLN3, HAUS8, HBEGF, HCAR2, HCAR3, HDX, HELZ2, HERC5, HERPUD2, HESX1, HIGD1A, HIVEP1, HIVEP2, HLA-DQB2, HMGA1, HMGCS1, HMGN4, HNF4G, HNRNPH1, HNRNPK, HNRNPLL, HNRNPR, HNRNPU, HOMER1, HOOK1, HRK, HS3ST3A1, HS3ST3B1, HSH2D, HSP90AA1, HSP90AB1, HSPA1A, HSPA1B, HSPA1L, HSPA4L, HSPA6, HSPD1, HSPE1, HSPE1-MOB4, HSPH1, HUS1, ICAM2, ICAM5, ICE1, IDO1, IER5, IFI44, IFI44L, IFIH1, IFIT2, IFIT3, IFIT5, IFITM1, IFNGR2, IFNLR1, IFRD1, IFT25, IFT57, IFT81, IGF2BP1, IGSF11, IL15, IL1RN, IL2RG, IL31RA, IL4I1, IMPA1, INHBA, INHBE, INPP5F, INSIG1, INTS6L, IPMK, IPPK, IRAK2, IRF1, IRF6, IRF7, IRX3, IRX5, IRX6, ISG15, ISG20, ITGA5, ITGB7, ITPRID2, JADE3, JAGN1, JAK2, JUNB, JUP, KANSL1L, KAT2B, KBTBD2, KBTBD8, KCNA3, KCNB2, KCNIP4, KCNJ4, KCNN4, KCTD6, KEL, KIF21A, KIF3B, KIN, KLF4, KLF5, KLHDC7B, KLHDC8A, KLHL28, KLHL30, KLHL5, KLK15, KLK9, KPNA4, KRABD4, KRAS, KREMEN2, KRR1, KYNU, LAMP3, LCN10, LDLR, LETM2, LIPN, LMBR1, LMNB1, LNX2, LONRF1, LOXL4, LPA, LPAR3, LPCAT2, LPCAT4, LRIF1, LRP6, LRRC32, LRRFIP2, LSM8, LSMEM1, LY6E, LY75, LY75-CD302, LYAR, LYSMD2, MAFF, MAGEB17, MAGOH, MALT1, MAMDC4, MAP1LC3A, MAP3K21, MAP3K7CL, MAP4K3, MAP4K5, MAPK11, MAPK8, MARCKSL1, MASTL, MAT2B, MATR3, MBD2, MC4R, MCMBP, MCOLN2, MCUB, MDM2, MEAF6, MECOM, MED6, MEX3C, MFN1, MFSD2A, MGAM2, MIA2, MIA3, MICA, MICB, MIER1, MITD1, MKRN1, MMP9, MOB1A, MORC3, MOV10, MPLKIP, MRC1, MREG, MRGBP, MSANTD4, MSH6, MSMO1, MT1B, MT1E, MT1M, MTBP, MTF2, MTHFD1L, MTHFD2, MTMR11, MTPN, MTRF1L, MTRR, MYCBP, MYD88, MYEF2, MYH7, MYNN, MYO6, MYOF, MYRIP, MZT1, N4BP1, NAALADL1, NAB1, NAB2, NAGS, NAMPT, NAP1L1, NBN, NCF1, NCK1, NCOA2, NDRG1, NDUFA5, NECAP1, NECTIN3, NEDD1, NEK7, NELFE, NES, NEURL3, NEXN, NFAT5, NFE2L3, NFKB1, NFKB2, NFKBIE, NFKBIZ, NGDN, NGFR, NGLY1, NKAP, NKX3-1, NMD3, NMI, NOD2, NOP58, NPFFR1, NPR1, NR1H2, NR3C1, NR4A1, NRBF2, NRG2, NRIP1, NSUN2, NT5C3A, NUB1, NUDCD1, NUP153, NUP62CL, NUPR2, OAS1, OASL, OBI1, OBP2A, OBP2B, ODAD1, OLIG1, OLIG2, OLR1, OPTN, ORC4, OSBPL6, OSER1, OTUD1, OTUD4, OTUD6B, OTULIN, OVCH1, OXR1, OXSR1, OXTR, P2RX7, P2RY14, PABIR3, PACRGL, PAF1, PAG1, PAIP2, PALM2AKAP2, PALMD, PARP10, PARP12, PARP14, PARP6, PARP9, PBX2, PCDH19, PCGF5, PCID2, PCLO, PCMT1, PCNP, PCP2, PCSK1, PDCD10, PDCD5, PDE4B, PDGFRL, PDLIM7, PDP1, PDZD7, PEA15, PEX13, PFKFB4, PFKP, PHF1, PHF10, PHF11, PHIP, PHLDA2, PHLDA3, PI4K2B, PILRA, PILRB, PIP5K1A, PIWIL1, PIWIL4, PJA1, PKN2, PLA1A, PLA2G2D, PLAAT2, PLAAT4, PLAC1, PLAUR, PLEKHF2, PLEKHN1, PLK2, PLK3, PLSCR1, PLXNB1, PMAIP1, PNCK, PNPLA8, PNPT1, POC1B-GALNT4, POLB, POLR1D, PPA1, PPFIA4, PPIF, PPM1J, PPP1R8, PPP2R2A, PPP4R2, PRAME, PRAMEF15, PRAMEF4, PRELID2, PRELID3B, PRKCE, PRLHR, PRPF3, PRSS50, PRSS53, PSAT1, PSD3, PSMA2, PSMA4, PSMA6, PSMB9, PSMC6, PTCD3, PTGER4, PTGES, PTMA, PTP4A3, PTPRC, PTX3, PUM1, RAB11FIP4, RAB19, RAB24, RAB30, RAB3IP, RAB5A, RAB8A, RAD21, RAF1, RARG, RARS1, RASA3, RASGEF1A, RASSF10, RASSF5, RASSF9, RBM34, RBM39, RBX1, RC3H2, RCOR2, RELB, RFC1, RFX5, RGS13, RGS2, RHOB, RHOC, RIBC1, RICTOR, RIGI, RIOK3, RIPK2, RMI2, RNF11, RNF122, RNF168, RNF182, RNF19A, RNF19B, RNF2, RNF207, RNF8, ROCK2, RP2, RPA3, RPF1, RPRD1A, RPRM, RRAD, RRM2B, RSAD2, RSBN1, RSBN1L, RSL24D1, RSPH9, RSRC2, RTP4, RXFP1, RYBP, S100A10, S100A11, S100A6, SACK1G, SAMD10, SAMD15, SAMD9, SAMD9L, SAP30BP, SART3, SAT1, SC5D, SCGB1D2, SCUBE2, SDC4, SEC61G, SELENOK, SEPTIN6, SEPTIN7, SERPINA1, SERPINB9, SETBP1, SF3B6, SFR1, SHOC2, SIK1, SIKE1, SINHCAF, SIPA1L1, SKIL, SLAMF7, SLC25A23, SLC25A24, SLC25A28, SLC26A5, SLC26A6, SLC27A3, SLC2A12, SLC2A14, SLC2A3, SLC2A6, SLC31A2, SLC35B3, SLC35E4, SLC38A2, SLC38A5, SLC39A8, SLC5A3, SLC6A12, SLC6A9, SLC71A1, SLC8A1, SLCO5A1, SLFN11, SLFN5, SLITRK4, SLK, SLU7, SMAD3, SMAD7, SMC4, SMCHD1, SMCO2, SMIM10L2A, SMKR1, SMURF2, SNAI1, SNIP1, SNRK, SNRPB, SNRPB2, SNRPG, SNW1, SNX10, SNX16, SNX20, SOD2, SORBS1, SOX17, SOX5, SP100, SP140, SP3, SP4, SPATA13, SPHK1, SPIB, SPSB1, SQOR, SRC, SRD5A1, SRI, SRSF10, SRSF3, SRSF7, SS18L2, SSB, SSTR2, SSUH2, ST3GAL4, STAG3, STAP1, STARD4, STC2, STIM2, STK24, STK38L, STX10, STX11, STX17, STX1A, STXBP3, SUB1, SUCO, SUMO1, SUMO2, SYF2, SYNDIG1, SYNE4, SYNJ2, SYT11, SYT17, TADA1, TAF1A, TAF1B, TAF1D, TAF2, TAF4B, TAF7, TAGAP, TANK, TAP1, TARS1, TASOR2, TATDN1, TAX1BP1, TBC1D23, TBK1, TBPL1, TCF24, TCF7L2, TCP1, TDRD7, TENT5A, TENT5C, TEX38, TGIF1, TGIF2, TGS1, THUMPD1, TIA1, TICAM2, TIFAB, TIGD4, TJP3, TLCD4, TLDC2, TLL1, TMED7-TICAM2, TMEM125, TMEM140, TMEM14A, TMEM170A, TMEM38A, TMEM68, TMF1, TMPO, TNFAIP6, TNFRSF10A, TNFRSF10B, TNFRSF18, TNFRSF4, TNFRSF9, TNFSF10, TNFSF13B, TNFSF14, TNIP1, TNNI3, TNNT1, TOB1, TOX4, TPD52, TPD52L1, TRAF1, TRAF2, TRAF3IP3, TRAF4, TRAF6, TRAPPC6B, TRH, TRIB3, TRIM15, TRIM21, TRIM22, TRIM33, TRIM36, TRIM5, TRIM69, TRIP10, TRIT1, TRMT6, TRMT61B, TRPM5, TSEN34, TSPYL2, TSTD1, TTC33, TTPA, TTYH2, TXNDC9, TYW5, U2SURP, UAP1, UBA2, UBA3, UBD, UBE2S, UBE2Z, UBTD2, UBXN10, UCN2, UFM1, UGT8, UNC119, UPP1, USP1, USP16, USP25, USP33, USP37, USP6NL, USPL1, UTP23, UVRAG, VDAC2, VEGFA, VEZF1, VPS37D, VPS4B, VRK2, VWA3B, VWDE, WAC, WARS1, WBP4, WDFY1, WDR47, WDR48, WFDC2, WNK3, WRNIP1, WSB1, WTAP, XAF1, XKR4, XRN1, YIPF7, YME1L1, YPEL4, YWHAH, YWHAQ, YWHAZ, ZBED5, ZBP1, ZBTB10, ZBTB11, ZBTB17, ZBTB2, ZBTB21, ZBTB33, ZBTB35, ZBTB38, ZBTB43, ZBTB46, ZC3H12A, ZCCHC10, ZCCHC17, ZCCHC7, ZCCHC8, ZCCHC9, ZDHHC13, ZDHHC17, ZDHHC23, ZFAND1, ZFAND2A, ZFP1, ZFR, ZFYVE9, ZNF146, ZNF165, ZNF20, ZNF200, ZNF24, ZNF257, ZNF277, ZNF34, ZNF454, ZNF473, ZNF485, ZNF525, ZNF567, ZNF610, ZNF618, ZNF675, ZNF706, ZNF879, ZNFX1, ZNG1A, ZNG1B, ZNG1E, ZNG1F, ZSCAN16
Column: MOL2-16-3146-s002.xlsx-S2-name
Caption: data were evaluated by the Cy0 method [37]. Primer sequences are listed in Table **S1**  Table S1. qRT‐PCR primers. Table S2. RNA‐Seq data for genes inversely correlated with CD163 / CD206 (MRC1). Table S3. RNA‐Seq data for genes genes induced by INFβ after preincubation with AA or solvent. Table S4. RNA‐Seq data for genes genes induced by INFγ after preincubation with AA or solvent. Table S5. RNA‐Seq data for genes genes induced by IL‐6 after preincubation with AA or solvent. Table S6. Proteomic analysis of lipid rafts from MDMs treated with AA or ETYA versus solvent. Table S7. Reactome pathway analysis of proteins missing in lipid rafts from AA/ETYA‐treated MDMs. Table S8. RNA‐Seq data for genes genes induced by LPS after preincubation with AA or solvent  Click here for additional data file

Genes (1731): ABCB10, ABCB7, ABCB8, ABCC1, ABCC3, ABCD1, ABCD3, ABCD4, ABCE1, ABCG2, ABHD12, ABHD15, ABHD16A, ABHD2, ABHD6, ACAA2, ACAD9, ACADM, ACADVL, ACBD3, ACBD5, ACE, ACO2, ACP2, ACP5, ACSL1, ACSL3, ACSL4, ACSL5, ACTB, ACTBL2, ACTG1, ACTN1, ACTN4, ACTR2, ACTR3, ADA, ADAM10, ADAM15, ADAM17, ADAM9, ADCY7, ADGRE2, ADGRE5, ADPGK, AFG3L2, AGK, AGPAT3, AGPAT4, AGPAT5, AGPS, AGTRAP, AHNAK, AIFM1, AIFM2, AK2, AK3, AKR1A1, AKR1B1, ALCAM, ALDH3A2, ALDH3B1, ALDOA, ALG1, ALG3, ALG5, ALG6, ALG9, ALOX5AP, AMFR, ANKLE2, ANO10, ANO6, ANP32A, ANPEP, ANXA1, ANXA11, ANXA2, ANXA4, ANXA5, AP1B1, AP1G1, AP1M1, AP1S1, AP2A1, AP2A2, AP2B1, AP2M1, AP2S1, APH1A, APLP2, APMAP, APOA1, APOB, APOBR, APOD, APOE, APOL2, APOO, APOOL, APP, APRT, AQP9, ARF4, ARF5, ARF6, ARFGAP1, ARFGEF1, ARFGEF2, ARFIP1, ARHGAP30, ARHGDIB, ARHGEF2, ARL1, ARL15, ARL6IP5, ARL8A, ARL8B, ARMC10, ARMCX3, ARPC1B, ARPC2, ARPC3, ARPC4, ARPC5, ARPC5L, ASAH1, ASPH, ATAD1, ATAD3A, ATG9A, ATL1, ATL3, ATP11A, ATP11B, ATP11C, ATP13A1, ATP13A3, ATP1A1, ATP1B1, ATP1B3, ATP2A2, ATP2A3, ATP2B1, ATP2B4, ATP2C1, ATP5F1A, ATP5F1B, ATP5F1C, ATP5F1D, ATP5ME, ATP5MF, ATP5MG, ATP5MK, ATP5PB, ATP5PD, ATP5PO, ATP6AP1, ATP6AP2, ATP6V0A1, ATP6V0A2, ATP6V0C, ATP6V0D1, ATP6V0D2, ATP6V1A, ATP6V1B1, ATP6V1B2, ATP6V1C1, ATP6V1D, ATP6V1F, ATP6V1G1, ATP6V1H, ATP7A, ATP8A1, ATP9A, ATP9B, AUP1, AZGP1, B2M, B3GAT3, BAG6, BAK1, BASP1, BAX, BCAP29, BCAP31, BCL2L1, BCL2L13, BET1, BLTP2, BLVRB, BMP2K, BNIP1, BPNT2, BRI3BP, BSG, BST1, BST2, BTN2A1, BZW1, C19orf38, C1QBP, C1orf162, C1orf21, C2CD2L, C5AR1, C6orf120, C9orf72, CADM1, CALCOCO2, CALR, CALU, CAND1, CANX, CAP1, CAPG, CAPN5, CAPZA1, CAPZA2, CAPZB, CARD19, CASP14, CAT, CCDC127, CCDC47, CCDC51, CCDC69, CCDC88A, CCDC90B, CCNY, CCRL2, CCT2, CCT3, CCT4, CCT5, CCT6A, CCT7, CCT8, CD109, CD14, CD151, CD163, CD180, CD22, CD276, CD300A, CD300LB, CD300LF, CD33, CD36, CD4, CD40, CD44, CD46, CD47, CD48, CD53, CD55, CD58, CD59, CD63, CD68, CD74, CD81, CD82, CD84, CD9, CDC37, CDC42, CDC50A, CDIPT, CDK15, CDK5RAP3, CDS2, CEPT1, CERS2, CFL1, CHCHD2, CHCHD3, CHCHD6, CHI3L1, CHIT1, CHMP1A, CHMP1B, CHMP2A, CHMP4B, CHMP5, CHMP6, CHP1, CHPF2, CIB1, CISD1, CISD2, CKAP4, CKLF, CLCC1, CLCN3, CLCN6, CLCN7, CLDND1, CLEC5A, CLIC1, CLINT1, CLN3, CLN6, CLPTM1, CLTA, CLTC, CLU, CMTM6, CMTM7, CNEP1R1, CNNM4, CNP, CNPY3, COA3, COG5, COLGALT1, COMT, COPA, COPB1, COPB2, COPG1, COQ5, COQ9, CORO1A, CORO1C, COTL1, COX15, COX20, COX4I1, COX5A, COX5B, COX6C, COX7A2, COX7A2L, COX7B, COX7C, COXFA4, COXFA4L3, CPD, CPM, CPT1A, CPT2, CRABP2, CRELD1, CS, CSE1L, CSGALNACT2, CSK, CSNK1G1, CSPG4, CTDNEP1, CTDSP1, CTNND1, CTSB, CTSD, CTSH, CTSS, CTTN, CUX1, CXADR, CYB561A3, CYB561D2, CYB5A, CYB5B, CYB5R1, CYB5R3, CYBA, CYBB, CYBC1, CYBRD1, CYC1, CYCS, CYFIP1, CYP20A1, CYP27A1, CYP2S1, CYP51A1, CYRIB, CYSTM1, DAAM1, DAB2, DAD1, DAGLA, DAGLB, DARS1, DBNL, DCD, DCTN1, DCUN1D3, DDOST, DDRGK1, DECR1, DENND4C, DERL1, DGAT1, DHCR24, DHCR7, DHODH, DHRS1, DHRS7, DHRS7B, DHRS9, DHRSX, DHX9, DLD, DLST, DMXL2, DNAJB12, DNAJC11, DNAJC13, DNAJC19, DNAJC5, DNASE1L1, DOCK10, DOCK2, DOCK7, DOCK8, DOP1B, DPAGT1, DPEP2, DPM1, DPM3, DPP4, DPY19L1, DPYSL2, DSC1, DSG1, DSP, DUSP23, DYNC1H1, DYNC1I2, DYSF, EBP, ECPAS, EEA1, EEF1D, EEF1G, EEF2, EEPD1, EFHD2, EFR3A, EHD4, EIF2AK3, EIF2S1, EIF2S3, EIF3A, EIF3I, EIF3L, EIF4A1, EIF4G1, ELMO2, ELMOD2, ELOVL1, ELOVL5, EMC1, EMC10, EMC2, EMC3, EMC4, EMC6, EMC7, EMC8, EMD, ENDOD1, ENG, ENO1, ENTPD1, EPB41, EPB41L1, EPB41L2, EPB41L3, EPHB2, EPHX1, EPN1, EPRS1, EPS15, EPS15L1, ERAP1, ERG28, ERGIC1, ERGIC2, ERGIC3, ERLEC1, ERLIN1, ERLIN2, ERMP1, ERP29, ERP44, ESYT1, ESYT2, ETFA, ETFB, ETFDH, ETHE1, EVI2B, EVL, EXD2, EXOC5, EXOC7, EXOC8, EZR, F11R, FABP4, FABP5, FADS2, FAF2, FAM114A2, FAM162A, FAM20B, FAM20C, FAM3C, FAM78A, FAR1, FARP1, FASTKD4, FBP1, FBXW11, FCER1G, FCGR1A, FCGRT, FDFT1, FDX1, FERMT3, FGD4, FGR, FH, FKBP15, FKBP2, FKBP8, FLII, FLNA, FLNB, FLNC, FLOT1, FLOT2, FLVCR2, FMNL1, FMNL2, FMNL3, FN1, FNDC3A, FNDC3B, FOLR2, FTH1, FTL, FUNDC2, FUT8, FYN, G6PD, GAA, GAK, GALNT1, GALNT12, GALNT2, GALNT4, GALNT6, GALNT7, GANAB, GAPDH, GBA1, GBF1, GCN1, GDE1, GDI2, GET4, GFPT1, GHDC, GHITM, GIMAP1, GK, GLB1, GLG1, GLIPR1, GLIPR2, GLT8D1, GM2A, GMFG, GNA11, GNA13, GNA15, GNAI2, GNAI3, GNAQ, GNAS, GNB1, GNB2, GNB4, GNG12, GNG2, GNG5, GNPTAB, GNPTG, GOLGA2, GOLGA5, GOLGA7, GOLGA7B, GOLGB1, GOLIM4, GOLM2, GOLT1B, GOSR1, GOSR2, GPAA1, GPAT3, GPC4, GPD2, GPNMB, GPR107, GPR180, GRAMD4, GRB2, GRN, GSR, GSTK1, GSTO1, GSTP1, H1-5, H4C1, HACD2, HACD3, HACL2, HADHA, HADHB, HCCS, HCK, HDLBP, HERPUD1, HEXB, HGSNAT, HIGD1A, HINT3, HK1, HK2, HK3, HLA-A, HLA-B, HLA-C, HLA-DMB, HLA-DPA1, HLA-DPB1, HLA-DQA1, HLA-DQB1, HLA-DRA, HLA-DRB1, HLA-DRB3, HLA-DRB5, HLA-E, HM13, HMGCR, HMOX1, HMOX2, HNRNPA1, HNRNPA2B1, HNRNPC, HNRNPD, HNRNPF, HNRNPH1, HNRNPK, HNRNPM, HNRNPU, HOOK3, HS2ST1, HSD11B1, HSD17B11, HSD17B12, HSD17B4, HSD17B7, HSD3B7, HSP90AA1, HSP90AB1, HSP90B1, HSPA13, HSPA4, HSPA5, HSPA6, HSPA8, HSPA9, HSPB1, HSPD1, HSPE1, HSPH1, HTATIP2, HTT, HVCN1, HYCC2, HYOU1, IARS1, ICAM1, ICAM3, IDH1, IDH2, IDH3A, IFI30, IFNAR1, IGF2R, IGSF6, IGSF8, IKBIP, IL17RA, ILF3, IMMT, INF2, INPPL1, INSR, IPO5, IPO7, IQGAP1, IQGAP2, IST1, ITCH, ITGA3, ITGA5, ITGA6, ITGAE, ITGAL, ITGAM, ITGAV, ITGAX, ITGB1, ITGB2, ITGB5, ITPR1, ITPR2, ITPRIP, JAGN1, JAK1, JTB, JUP, KDSR, KGD4, KHSRP, KIAA0319L, KIAA0930, KIAA2013, KIDINS220, KIF16B, KIF5B, KLHL6, KMO, KPLCE, KPNB1, KPRP, KRT6B, KRTCAP2, KTN1, LACTB, LAIR1, LAMP1, LAMP2, LAMTOR1, LAMTOR2, LAMTOR3, LAMTOR4, LAMTOR5, LAPTM5, LASP1, LAT, LAT2, LBR, LCLAT1, LCN1, LCP1, LDHB, LDLR, LEMD2, LEPROT, LEPROTL1, LETM1, LGALS1, LGALS3, LGALS8, LGALS9, LHFPL2, LILRA2, LILRB1, LILRB3, LILRB4, LIMA1, LMAN1, LMAN2, LMAN2L, LMBRD1, LMF2, LMNA, LMNB1, LMNB2, LMTK2, LNPEP, LNPK, LONP1, LPA, LPCAT1, LPCAT2, LPCAT3, LPL, LPXN, LRP1, LRPPRC, LRRC25, LRRC59, LRRC8A, LRRFIP1, LSP1, LSR, LSS, LST1, LTA4H, LTF, LY75, LYN, LYZ, M6PR, MACF1, MAGT1, MAN1A1, MAN1B1, MAN2A1, MAN2A2, MAOA, MAP4, MAPK1, MAPRE1, MARCHF5, MARCKS, MATK, MAVS, MBOAT1, MBOAT7, MBP, MCOLN1, MCU, MCUR1, MDFIC, MDH1, MDH2, ME2, MEAK7, MELTF, MESD, MFF, MFN2, MFSD1, MFSD12, MGAT1, MGAT2, MGLL, MGST1, MGST2, MGST3, MIA2, MIA3, MICOS10, MITD1, MKKS, MLEC, MME, MMGT1, MMP14, MMP9, MMS19, MNDA, MOGS, MON2, MOSPD1, MOSPD2, MPC1, MPC2, MPDU1, MPP1, MPZL1, MRAS, MRC1, MREG, MROH1, MRPL12, MSN, MSR1, MSRA, MT-CO1, MT-CO2, MT-CO3, MT-ND1, MT-ND4, MT-ND5, MTCH1, MTCH2, MTDH, MTOR, MTX1, MTX2, MTX3, MVP, MX2, MYADM, MYDGF, MYH14, MYH9, MYL6, MYO18A, MYO19, MYO1B, MYO1C, MYO1D, MYO1E, MYO1F, MYO1G, MYO5A, MYO6, MYO9B, MYOF, NACA, NAGK, NAGLU, NAPA, NAPG, NBAS, NBEAL2, NCEH1, NCF2, NCLN, NCOA4, NCSTN, NDUFA10, NDUFA11, NDUFA12, NDUFA13, NDUFA2, NDUFA3, NDUFA5, NDUFA6, NDUFA7, NDUFA8, NDUFA9, NDUFAB1, NDUFAF2, NDUFAF3, NDUFB1, NDUFB10, NDUFB11, NDUFB3, NDUFB4, NDUFB5, NDUFB6, NDUFB7, NDUFB8, NDUFB9, NDUFS1, NDUFS2, NDUFS3, NDUFS4, NDUFS5, NDUFS6, NDUFS7, NDUFS8, NDUFV1, NDUFV2, NDUFV3, NECTIN2, NECTIN4, NES, NEU1, NIBAN1, NIPSNAP1, NIPSNAP2, NME2, NME3, NNT, NONO, NOS1AP, NPC1, NPM1, NPTN, NRAS, NRP1, NRP2, NSDHL, NSF, NT5E, NUCB1, NUCLEOLIN, NUP188, NUP205, NUP210, NUP93, OAS2, OCIAD1, ODR4, OGDH, OPA1, ORMDL2, OS9, OSBP, OSBPL1A, OSBPL8, OSTC, OSTF1, OXA1L, OXR1, P2RX4, P2RX7, P2RY11, P4HB, PA2G4, PAG1, PARK7, PARP14, PBXIP1, PC, PCBP1, PCK2, PCNX1, PCNX3, PCYOX1, PCYOX1L, PCYT1A, PDCD6IP, PDE8A, PDIA3, PDIA4, PDIA6, PDS5A, PDXDC1, PECAM1, PEDS1, PEX11B, PEX14, PEX16, PFKL, PFKP, PFN1, PGAM5, PGD, PGK1, PGRMC1, PGRMC2, PHB1, PHB2, PHGDH, PI4K2A, PI4KA, PICALM, PIEZO1, PIGBOS1, PIGG, PIGK, PIGS, PIGT, PIK3C2A, PILRA, PIP4P1, PITPNM1, PKM, PKP1, PLAU, PLAUR, PLD1, PLD2, PLD3, PLEC, PLEK, PLEKHO2, PLGRKT, PLIN2, PLIN3, PLOD3, PLP2, PLPP3, PLSCR1, PLSCR3, PLXDC2, PLXNA1, PLXNB2, PLXNC1, PLXND1, PNKD, PNPLA6, PODXL, POR, POTEF, PPIA, PPIB, PPP1CA, PPP1R18, PPP1R9B, PPP2R1A, PPT1, PRAF2, PRDX1, PRDX2, PRDX3, PRDX5, PRDX6, PREB, PRKAR1A, PRKAR2A, PRKCSH, PRKDC, PRNP, PRR14L, PRXL2A, PSAP, PSEN1, PSMA1, PSMA3, PSMA7, PSMC1, PSMC2, PSMC5, PSMC6, PSMD1, PSMD11, PSMD13, PSMD2, PSMD3, PSMD4, PSTPIP1, PTBP1, PTDSS1, PTDSS2, PTGES2, PTGS1, PTPN1, PTPN23, PTPN6, PTPRA, PTPRC, PTPRE, PTPRJ, PTRH2, PUF60, PXMP4, PYGM, QARS1, QPCTL, RAB10, RAB12, RAB13, RAB14, RAB18, RAB1A, RAB1B, RAB20, RAB21, RAB22A, RAB23, RAB24, RAB27A, RAB29, RAB2A, RAB2B, RAB31, RAB32, RAB34, RAB35, RAB39A, RAB3D, RAB42, RAB43, RAB4A, RAB4B, RAB5A, RAB5B, RAB5C, RAB6A, RAB7A, RAB7B, RAB8A, RAB8B, RAB9A, RABAC1, RABL3, RAC2, RACK1, RALA, RALB, RALBP1, RAN, RAP1A, RAP1B, RAP2A, RAP2B, RAP2C, RASA3, RDH11, RDH13, RDH14, REEP5, REPS1, RER1, RETREG2, RETREG3, RETSAT, RFT1, RFTN1, RGS19, RGS20, RHBDF2, RHEB, RHOA, RHOF, RHOG, RHOT1, RHOT2, RMDN2, RMDN3, RMND1, RNF11, RNF121, RNF170, RNF185, RNF213, RNF5, RNH1, ROMO1, RP2, RPL10A, RPL11, RPL12, RPL13, RPL13A, RPL14, RPL17, RPL18, RPL18A, RPL22, RPL23, RPL24, RPL27, RPL27A, RPL28, RPL29, RPL3, RPL30, RPL4, RPL6, RPL7, RPL7A, RPL8, RPL9, RPLP0, RPLP2, RPN1, RPN2, RPS10, RPS11, RPS12, RPS13, RPS14, RPS16, RPS17, RPS18, RPS19, RPS20, RPS23, RPS25, RPS26, RPS27, RPS28, RPS3, RPS3A, RPS5, RPS6, RPS7, RPS8, RPSA, RRAGC, RRAS, RRBP1, RSPRY1, RTN1, RTN3, RTN4, RTN4R, RTN4RL2, RUSF1, S100A11, S100A4, S100A6, S100A8, SAA4, SACM1L, SAMHD1, SAMM50, SAR1A, SCAMP1, SCAMP2, SCAMP3, SCARB1, SCARB2, SCCPDH, SCD, SCFD1, SCIN, SCO1, SCO2, SCP2, SCPEP1, SCRIB, SDC2, SDCBP, SDHA, SDHB, SEC11A, SEC16A, SEC22B, SEC23B, SEC61A1, SEC61B, SEC61G, SEC62, SEC63, SEL1L, SELENOS, SELENOT, SEMA7A, SEPTIN7, SEPTIN9, SERINC1, SERINC5, SERPINB1, SERPINB12, SERPINH1, SF3B1, SF3B3, SFPQ, SFT2D2, SFXN1, SFXN3, SGPL1, SGPP1, SH3BGRL, SH3GLB1, SH3TC1, SHMT2, SHTN1, SIGLEC1, SIGLEC7, SIGLEC9, SIGMAR1, SIPA1, SIRPA, SIRPB1, SKAP2, SKP1, SLAMF6, SLAMF7, SLAMF8, SLC11A1, SLC11A2, SLC12A2, SLC12A4, SLC12A6, SLC12A7, SLC12A9, SLC15A3, SLC15A4, SLC16A1, SLC16A10, SLC16A3, SLC17A5, SLC19A1, SLC1A3, SLC1A4, SLC1A5, SLC25A1, SLC25A11, SLC25A12, SLC25A13, SLC25A20, SLC25A24, SLC25A25, SLC25A3, SLC25A46, SLC25A5, SLC26A11, SLC26A6, SLC27A1, SLC27A3, SLC27A4, SLC28A3, SLC29A3, SLC2A5, SLC30A1, SLC30A5, SLC30A7, SLC33A1, SLC35A2, SLC35A4, SLC35B2, SLC35E1, SLC35F6, SLC37A2, SLC38A10, SLC38A12, SLC38A2, SLC38A7, SLC39A11, SLC3A2, SLC43A2, SLC43A3, SLC44A1, SLC44A2, SLC46A1, SLC49A3, SLC4A2, SLC4A7, SLC52A2, SLC5A3, SLC66A2, SLC67A1, SLC6A12, SLC6A6, SLC75A1, SLC7A5, SLC7A8, SLC8A1, SLC9A1, SLC9A6, SLC9A7, SLC9D1, SLIT1, SLMAP, SMCR8, SMDT1, SMIM12, SMIM7, SMPD2, SNAP23, SNAP29, SND1, SNRPA, SNRPD2, SNTB1, SNX16, SNX2, SNX27, SNX3, SOAT1, SOD2, SORT1, SPCS1, SPCS2, SPCS3, SPECC1, SPINT1, SPN, SPNS1, SPPL2A, SPRR2A, SPRYD7, SPTAN1, SPTBN1, SPTLC1, SPTLC2, SQLE, SQOR, SQSTM1, SRC, SRD5A3, SRPRA, SRPRB, SRSF7, SSBP1, SSR1, SSR3, SSR4, ST13, ST14, STAB1, STARD3NL, STAT1, STBD1, STEAP3, STIM1, STING1, STIP1, STK10, STK16, STOM, STOML2, STRN, STT3A, STT3B, STUB1, STUM, STX10, STX11, STX12, STX16, STX18, STX2, STX3, STX4, STX5, STX6, STX7, STX8, STXBP2, STXBP3, STXBP5, SUCLA2, SUN2, SURF1, SURF4, SVIL, SWAP70, SYNE3, SYNGR1, SYNGR2, SYNJ1, SYNJ2BP, SYPL1, SYVN1, TAGLN2, TALDO1, TAP1, TAP2, TAPBP, TAPBPL, TBC1D24, TBL2, TBXAS1, TCIRG1, TCP1, TECR, TEX2, TEX264, TF, TFRC, TGM2, TGOLN2, THBD, THEM6, THRAP3, TIMM23, TIMM44, TIMM50, TIMMDC1, TKT, TLN1, TLR2, TLR8, TM6SF1, TM9SF1, TM9SF2, TM9SF3, TM9SF4, TMBIM1, TMCO1, TMED1, TMED10, TMED2, TMED3, TMED4, TMED5, TMED9, TMEM106B, TMEM109, TMEM11, TMEM115, TMEM120A, TMEM126A, TMEM160, TMEM164, TMEM165, TMEM168, TMEM176B, TMEM179B, TMEM185B, TMEM192, TMEM205, TMEM214, TMEM219, TMEM230, TMEM245, TMEM258, TMEM259, TMEM33, TMEM38B, TMEM41A, TMEM41B, TMEM43, TMEM50A, TMEM50B, TMEM63A, TMEM63B, TMEM70, TMEM87B, TMEM97, TMOD3, TMPO, TMPPE, TMT1A, TMT1B, TMUB1, TMX1, TMX2, TMX3, TNFAIP2, TNPO1, TNPO3, TOLLIP, TOM1, TOMM20, TOMM22, TOMM40, TOMM5, TOMM70, TOR1A, TOR1AIP1, TOR1AIP2, TOR3A, TP53I11, TPD52L2, TPI1, TPM3, TPM4, TPP1, TPP2, TRABD, TRAM1, TREX1, TRIP11, TRPM4, TRPM7, TRPV2, TSPAN14, TSPO, TTC7A, TTC7B, TTN, TTYH3, TUBA1B, TUBB, TUBB4B, TUBB6, TUFM, TWF2, TXN, TXNDC5, TYMP, TYROBP, U2AF2, UBAP2L, UBE2J1, UBIAD1, UBTD1, UBXN4, UFL1, UFSP2, UGGT1, UNC45A, UNC93B1, UQCR10, UQCRB, UQCRC1, UQCRC2, UQCRFS1, UQCRH, UQCRQ, USO1, USP9X, UTRN, VAC14, VAMP2, VAMP3, VAMP7, VAMP8, VAPA, VAPB, VARS1, VASP, VAT1, VAV1, VCL, VCP, VDAC1, VDAC2, VDAC3, VIM, VKORC1, VKORC1L1, VMA12, VMA21, VMA22, VMP1, VNN1, VNN2, VPS13C, VPS16, VPS26A, VPS35, VPS45, VPS4A, VSIG4, VTA1, VTI1A, VTI1B, VWA8, WARS1, WASHC4, WBP2, WDFY1, WDFY4, WDR41, WFS1, WWP1, XPO1, XPR1, XRCC6, YIF1A, YIF1B, YIPF3, YIPF4, YIPF5, YIPF6, YME1L1, YWHAB, YWHAE, YWHAG, YWHAH, YWHAQ, YWHAZ, ZDHHC17, ZDHHC20, ZDHHC5, ZMPSTE24, ZW10, ZYX
Column: MOL2-16-3146-s002.xlsx-S6-Symbol

Paper: PMC9441005
